Paper: PMC9883975
Source: Rummagene, which extracts columns of genes from supplementary tables. Genes are given as human symbols even where the study used another organism, and not in the table's order.

Column: 12864_2023_9146_MOESM6_ESM.xlsx-Sheet1-Unnamed_3
Caption: The lengths of these ROH islands ranged from 13.21 kb on OAR2 to **6**  Additional file 6: Table S5. Distribution and annotation information of 35 shared genes in ROH island
Genes (31): PDE2A, ABCG2, PKD2, SRSF3, HAS3, IZUMO1R, CASP10, CDH1, OR6K3, GALNTL6, TANGO6, UTP4, CHTF8, SPTA1, MNDA, RPLP2, SPP1, SUCLG2, OR6N2, GRIA4, NXT2, DERPC, CDK5RAP2, NMS, PDCL3, OR6K6, OR6N1, MKRN1, TMEM268, HNRNPA1, SCAPER

Column: 12864_2023_Article_9146.nxml--Gene_name
Caption: The results of enrichment analysis showed that 78 common genes were enriched in **4**  Candidate genes detected by the top 1% Fst and π ratio valuesTCHHL1HDAC9PTK2AOC3IFI35VAT1MITF
Genes (6): GALNTL6, CDH1, ABCG2, PDE2A, SPTA1, SPP1

Column: 12864_2023_Article_9146.nxml--Symbol
Caption: The results of enrichment analysis showed that 78 common genes were enriched in **4**  Candidate genes detected by the top 1% Fst and π ratio valuesTCHHL1HDAC9PTK2AOC3IFI35VAT1MITF
Genes (7): TCHHL1, IFI35, HDAC9, MITF, AOC3, VAT1, PTK2

Column: 12864_2023_9146_MOESM8_ESM.xlsx-Sheet1-Unnamed_1
Caption: top1%, and genes in these selected regions were identified (Fig. 4A). A total of 7**8**  Additional file 8: Table S6. The list of 78 genes under selection across the two breeds
Genes (61): PTH2R, VIPR2, GALNT16, ATOSA, IFI35, PPP1R9B, AMN, PKM, AP1G2, ALDH1A2, LEMD3, S100A11, RPL27, FAXC, DCHS2, MAGOH, MTHFD2, RND2, UBE2U, MITF, NKD2, HDAC9, RPL36A, CDC42BPB, CCT8L2, ARIH1, LRP1B, BRCA1, NGDN, PPHLN1, AARSD1, MELTF, PMM2, VAT1, ROR1, PARP6, TCHHL1, ZNF37A, BRD9, RPL37A, EXD2, PTK2, SRGAP1, TMEM202, TPPP, THTPA, AOC3, MCTS1, C1GALT1C1, ZNF248, RUNDC1, FH, DROSHA, ZNF25, KICS2, ZFHX2, HEXA, KMT2C, COX7A2L, TRIP13, PCDH9

Column: 12864_2023_9146_MOESM5_ESM.xlsx-Sheet1-Unnamed_6
Caption: a Manhattan plot (Fig. 2). The maximum percentage of SNPs detected in ROH was 6**5**  Additional file 5: Table S4. Distribution of ROH islands throughout the genome
Genes (122): NCAM2, EPHA5, CDH1, CFLAR, MYO5B, FBXO4, SAFB2, VMAC, DNAJB13, TMEM268, SNTB2, ASF1B, STRADB, ITFG1, CASP8, HSD11B1L, CDK5RAP2, SKAP2, PRMT8, LY75, OR6K6, RPS23, PDCL3, CHST10, IZUMO1R, EPHA6, CATSPERD, NET1, CIMAP1D, DAP, SAFB, MICOS13, NRTN, HNRNPK, OR6N2, LONP1, TBXT, NDUFA11, DUS3L, OR6K3, CASP10, IFI16, HSPBAP1, ANGPTL3, PPFIA1, CAPS, GALNTL6, HELLS, PRR22, COA4, SRSF3, CRP, RFX2, SASH1, FUT3, VSIG8, SHB, RIMOC1, SPTA1, POLQ, EPHA7, MEMO1, UCP2, DOCK7, MIER2, SCAPER, C2CD3, PLPP2, NMS, NXT2, HNRNPA1, HEPHL1, MARCHF7, OR6N1, HMGB3, SORCS2, ABCG2, NAP1L1, INPPL1, STXBP5L, GPR83, BAZ2B, CD302, KANK4, DERPC, CASP4, EXOC6B, PDE2A, TANGO6, TBC1D12, OR2T1, SPP1, ZNF548, FCRL6, UTP4, SLAMF8, MINDY3, CHTF8, ZNF419, PHOX2A, MNDA, HAS3, ACBD6, GDPD4, MKRN1, OR2M2, CATSPERT, MRPL48, ZNRF4, GRIA4, SPAG16, UCP3, RANBP3, SCN9A, BARD1, VIPR2, SUCLG2, TRAK2, FOLR2, KMT5A, GPR149, PKD2
